Paper: PMC10327195 (part 1 of 2)
Gene lists read by software from the paper's tables and supplementary files (Rummagene). Names were converted to human gene symbols, whatever the organism studied; row order is not kept.

Column: media-5.xlsx-Top_10_genes-Unnamed_1
Caption: all alternatively spliced – NFIX, TRIO, ANKRD11, SZT2, HUWE1, PIGT, SMARCC2, PEX1, QRICH1, HRAS (**Table S4**)
Genes (10): NFIX, PIGT, QRICH1, HRAS, PEX1, SZT2, TRIO, SMARCC2, ANKRD11, HUWE1

Column: media-5.xlsx-Phenotype_enrichment-DE-Symbol
Caption: all alternatively spliced – NFIX, TRIO, ANKRD11, SZT2, HUWE1, PIGT, SMARCC2, PEX1, QRICH1, HRAS (**Table S4**)
Genes (44): HSPA4L, PPP1R14C, SFRP4, CRLF1, CHI3L1, GRHL2, ST14, S1PR1, MAOA, DLX3, INPP5D, ACTC1, DNAJC6, CD24, L1CAM, SPINT2, SNCA, DLK1, CDKN2B, CLDN1, GRHL3, CDA, ABCG1, KANK4, MYH14, BRINP1, JAG2, CLU, PCLO, CACNA1H, VAV3, NPR3, SGCG, FERMT1, IL24, TCF7, CLCA2, GPC4, CFD, FBN2, VIPR2, CLCNKA, COL11A1, HSPB7

Column: media-5.xlsx-Phenotype_enrichment-AS-Symbol
Caption: all alternatively spliced – NFIX, TRIO, ANKRD11, SZT2, HUWE1, PIGT, SMARCC2, PEX1, QRICH1, HRAS (**Table S4**)
Genes (329): KATNIP, PNPLA6, ABHD17A, CBY1, COL6A3, MAPK12, MAMDC4, WDR83OS, RARG, CUL7, LRRC37A3, IRF3, ATE1, WDR45, EEF1D, NBPF12, UPF3A, SLC25A16, NAA35, ERBIN, TRPT1, PICALM, NFASC, TRAK1, MPDU1, CANT1, LAMB2, AAAS, PIGT, DYNC1H1, SOBP, COL1A2, MKNK1, QRICH1, COQ4, TSC1, USP53, COL13A1, SZT2, BHMT2, CD44, LARP7, PIDD1, ZEB1, ENPP2, COL12A1, ZNF707, NNT, HDLBP, RABGGTB, PTK2, MAN2C1, MROH1, CTBP2, MAPKBP1, EIF6, DNM1, NUMB, AKT1, IDS, SPG7, CDK5RAP2, CDK20, TCF4, DDAH1, SNED1, WARS2, ASPH, PXN, PLXNA3, DCAF8, HRAS, DYNLL1, LMNA, HNRNPA2B1, ADGRB2, IL17RA, INF2, SPAG8, COPB2, NPR2, CTTN, ACAP3, DCTN1, CENPT, CENPC, GRN, GSS, CC2D1B, SIRT6, NUP214, PHF1, COPB1, COL6A1, DDIT3, CDK16, CD46, ANXA11, JTB, HLA-C, PYCR1, TPM1, HSPB1, TVP23C-CDRT4, IDH3A, ARHGEF10, NDOR1, PEX1, RPL17-C18orf32, COMMD4, SEPTIN2, DPP7, PAN2, TSC2, ASL, PIKFYVE, GDI1, TVP23C, ZNF513, MACROH2A1, ATP5F1D, PSAT1, PPIE, BAG6, CCNL2, IDUA, TSLIG1, ADCY4, DNM1L, ALG8, CDK10, MITD1, PODN, CIRBP, ERI3, ELOVL1, VARS1, HMGN1, MYO19, TNC, PPP2R5C, FBLN1, ADAMTS10, CTSL, SEC16A, ANKZF1, SHARPIN, ELN, GLB1, CHKA, ASS1, P2RX4, R3HDM4, FKBP10, CHD1L, NOP56, MICAL1, FANCG, ATXN2L, SEC31A, COL6A2, MLH1, NFIX, MYO1C, SMARCC2, STT3B, FLII, LTAP1, PRKCSH, PCBP3, GK, PAXX, GLYCTK, WDR73, ACAD9, IL17RC, ECM1, NOL8, ECHDC2, ODF2, SREK1, TRIO, FBXW5, WDR55, TMEM67, PCMT1, PLXNB3, CACNA1C, HIKESHI, SEL1L, NFATC2IP, COL16A1, PTPN23, UBE2F, HEXA, EPHB6, ANKRD11, RAPGEF2, COL5A1, MBNL1, UROS, LRP1, SLC75A1, LYPLA2, PTP4A2, ACADM, METTL26, ITGA7, NUP85, DEMA1, DST, TBCE, GNPTG, ABCD4, ARSA, DENND2B, XG, NQO2, CCNL1, CTNND1, SVIL, DCN, HUWE1, USP48, CTU2, DDB2, SKIC2, TOM1, MPV17, EIF3M, BAX, PSMD4, ABCA7, POM121, METTL3, VDR, HNRNPH1, WDFY3, TTC8, TAF6, RAD17, DDX52, ATAD3B, ANAPC11, NIPA2, MTSS2, CSNK2A1, METTL5, ACD, NPRL2, NOSIP, TMBIM1, FN1, MYSM1, CARS1, WDR83, DMPK, CACNA1G, SPAG9, POMT1, MDK, TRMT2A, NPRL3, NHERF2, BCS1L, RBSN, SCNN1D, LTBP2, SP100, SMARCA2, UBE2D3, LRMDA, PLXND1, GALT, RPS24, BICRA, NPHP1, ABHD11, TCF3, ACADVL, NFE2L1, ADCK5, PML, HSF4, ERMARD, ADD1, KALRN, CNOT2, CHKB, ASPSCR1, PARN, CFAP410, RXRB, PIBF1, HSPG2, SNRPB, INO80E, YIPF1, PET100, TPM2, DHX16, NAPRT, NUMA1, PKM, FAAP20, RBX1, PDGFRB, MUTYH, ZNG1A, GNB1, GSN, DDHD1, SPNS1, IDH3B, CALD1, SPEG, NCOR2, HSF1, INTS8, POMT2, SERPINE1, MEGF6, MIB2, RBM3, SGIP1, MTMR2, BECN1, KRIT1, RWDD3

Column: media-4.xlsx-Common_AS_genes-Table_S3
Caption: in 2,859 genes in proband F1-II:1 compared to his parents (Figure 2B, upper panel, **Table S3**)
Genes (575): TBC1D19, DMPK, SPEG, ADCY4, NUP214, PLPP4, GALT, NBPF12, TMEM50B, ASPSCR1, COL6A1, HLA-C, ECHDC2, PSAT1, SPAG8, CANT1, CHAF1A, METTL3, RNF185, BHMT2, NUMA1, NAGK, YIPF1, EHBP1L1, BIVM, PPIE, MPPE1, NFIX, AFMID, PHLDB1, RARG, CTU2, ERBIN, TMEM214, WDR45, ZNG1E, ERMARD, SMTN, NQO2, ZNG1F, ANKRD27, MAN2C1, FXYD5, PKM, CDK10, ADD1, TMBIM1, ZC3H11A, CBX3, NFASC, TSC1, NANOS3, TPGS2, ABCD4, CABIN1, EPHB6, THBS3, NOSIP, ANAPC11, MYO1C, DPP7, DEMA1, SEC22B, ARL16, KALRN, RPL30, STT3B, S100A13, ANKZF1, ZNF207, PDGFRB, DYNC1H1, ATE1, PSMD4, LRRC75B, SMARCA2, TRIO, CHKB, CTNND1, ASS1, KLC1, DCAF15, FAM193B, TBC1D5, ASL, CBY1, SLC50A1, SIRT2, PIGT, ARHGEF1, RBX1, COL12A1, RPL28, IRF9, NCKIPSD, CCDC14, CSNK2A1, EIF3G, PTK7, ARL6IP4, GDI1, HRAS, HDHD5, SLMAP, BMAL2, HSF1, TRAK1, ZEB1, SNRPC, PDLIM7, SVIL, CRELD2, USP53, TRPT1, R3HDM4, SPG7, TPM2, DENND2B, ADAM33, ABI3BP, BACC1, PLXNB2, IL1R1, PLA2R1, TSC2, GRN, UBE2F, ABHD11, C10orf143, ADAMTS12, LMNA, ULK3, TSLIG1, THOC1, RAD17, TCF25, AXL, PLXND1, PCBP4, ARSA, IL17RC, PPP1R12C, CALHM2, MMS19, PAXX, TBCE, CARS1, CENPC, ENPP2, HDAC10, WASHC2C, ADAMTS10, PRKCSH, SUMF2, CLK4, ZNF195, PYCR1, NUP85, TCF3, CLK3, BICRA, PLEKHA4, TDG, DCAF8, DNM1, IDH3B, POMT1, MMP19, HDLBP, SCRN2, NIPA2, BABAM2, MAMDC4, TPM1, CACNA1C, VARS1, NFE2L1, MYL6B, USP48, SELENOH, ANXA11, SGIP1, MACROH2A1, RFNG, QRICH1, TEAD2, DNM1L, SPNS1, WDR83OS, MBNL1, SAMD4B, DAP3, SLC75A1, PCNP, KRTCAP2, COL6A2, SREK1, ATG4D, BBC3, ADCK5, FBXW5, DDX39B, LTBP2, SNRPB, PCMT1, AP1G2, SHARPIN, U2AF1L4, MAPK12, MIB2, ALG8, DCTN1, SLC35F5, ACADM, EEF1D, MLH1, FKBP10, SIRT6, ZDHHC4, NPRL2, MRPL11, NUCB2, RBMS2, INF2, PIDD1, CCDC92, ANAPC15, POLR2J3, HSF4, GGA1, CLASRP, LPIN3, CUL7, ELN, IDUA, FANCG, ZNF226, PNPLA6, BCS1L, CENPT, SLC25A16, TVP23C, UBE2Q2, TVP23C-CDRT4, LRP1, MRPL18, TTC8, POM121, NFATC2IP, NSFL1C, LTAP1, RPL17-C18orf32, CC2D1B, TTLL3, ECM1, ZNG1A, PET100, WARS2, SHISA5, CHKA, ZNF513, MARCHF7, PDE4DIP, RAPGEF2, PODN, MEGF6, ACIN1, ASPH, GNB1, MDK, PEX1, INTS8, TFPI, EZH1, CTTN, N4BP2L2, ADGRB2, COPB1, FAM114A2, PCGF1, SLC22A17, PTP4A2, RFX8, SEPTIN11, RAB34, SUCO, DDB2, NUDT4, RWDD3, MTMR2, CDK16, ARFGAP2, BCL2L13, DIABLO, ATAT1, FLII, GID8, CEP250, PHF1, CTBP2, POSTN, WDR83, LRMDA, DXO, ADAM15, COL6A3, SCAMP3, LRRC37A3, SLC26A6, CUEDC1, RUSF1, NPHP1, TNC, PML, SOBP, RXRB, PPP1R14B, ABCA7, COPS6, MYSM1, ASMTL, IRAG1, METTL5, SNX19, SUPT20H, SLC16A4, COMMD4, COL8A1, LARP7, MICAL1, ITGBL1, AAAS, HMOX2, EPB41L2, CD44, CHD1L, CSGALNACT2, GSS, SEL1L, WDFY3, TMEM200A, DDAH1, SKIC2, SEC31A, CDK5RAP2, TOM1, METTL6, MAN2A2, MGST1, CALD1, IL17RA, TMEM119, RHOQ, NCOR2, SMUG1, HLA-A, XG, COL13A1, WDR73, SCNN1D, CCNL2, HNRNPA2B1, POMT2, NOL8, SLC35B1, ERI3, TRAPPC1, MYO19, PIBF1, PLXNB1, SP140L, BAG6, PXN, WDR55, TSPAN17, HNRNPH1, MAGOHB, HCFC1R1, PICALM, FLOT1, UROS, IDS, PDCD6, MRPL55, CCNL1, FBLN1, COL1A2, FAAP20, ACAD9, CD46, CNOT2, MPV17, GLB1, SULF1, FN1, TSPAN4, GUK1, PPP2R5C, DAB2, DTWD1, PRKRIP1, CAMKK2, ACAP3, POLM, ATAD3B, KNTC1, VDR, CFAP410, GK, LAMB2, QTRT1, TAF6, TRA2A, NPR2, ATXN2L, ELOVL1, MTSS2, MAPKBP1, RPL23, IL15RA, HAUS4, PFDN5, TCF4, PRR16, FAM168B, COL16A1, SNED1, ZNF707, BAX, CACNA1G, HSPB1, HNRNPC, ANKRD10, MYO1B, NDOR1, EIF6, FKBP2, TEX264, NOLC1, CLSTN1, DENND10, DST, CMTR1, ZDHHC7, COQ4, SEPTIN10, GSN, NAAA, MROH1, SLC16A5, DDHD1, LUC7L, METTL26, MPDU1, DDX52, DHX16, BEND6, PLXNB3, NPRL3, MITD1, COPB2, RBSN, PTK2, DYNLL1, PAN2, UBE2D3, HEXA, HSPG2, NAA35, IRF3, SPATA20, RBM5, PRPF40B, HIKESHI, RBM3, DDIT3, HMGN1, NNT, COL5A1, PRP4K, ST7L, ALDH3B1, AGAP3, SP100, TMEM67, LYPLA2, JTB, TRMT2A, ABHD17A, ATG13, SMARCC2, BECN1, SERF2, COPZ2, MRC2, UPF3A, PLXNA3, RPS24, ZMYM5, CCDC9, MUTYH, EPB41L3, CIRBP, SPATA18, SLC12A9, FBXL19, PTMS, AKT1, COP1, ODF2, KRIT1, PKP4, NUMB, NOP56, OSBPL1A, UCKL1, ACD, HUWE1, GLYCTK, CEP95, SNX17, FBRSL1, P3H4, RHOT2, EIF3M, RABGGTB, KATNIP, P2RX4, POLR2H, ADGRA2, CTSL, NHERF2, TMEM116, INO80E, NEO1, ARMC10, ATP5F1D, ANKRD11, ACADVL, DGKA, SPAG9, NAPRT, DCN, IDH3A, EML3, RABGEF1, MYO18A, ZCWPW1, SEPTIN2, TAF1C, BROX, PCBP3, EMP3, SERPINE1, PARN, DUSP12, FASTK, RBM23, GSTZ1, SEC16A, PTPN23, ARIH2, SZT2, TTC7B, PIKFYVE, CDK20, GTF2F2, SUGP2, HAUS5, SELENOW, MKNK1, ARHGEF10, ITGA7, MYL6, GNPTG

Column: media-4.xlsx-AS_events_F2-II-1-Unnamed_4
Caption: in 2,859 genes in proband F1-II:1 compared to his parents (Figure 2B, upper panel, **Table S3**)
Genes (1454): CDK10, TTL, HNRNPH3, COL16A1, CUEDC1, UBE2A, WDR46, IFTAP, CAD, CCDC9, ARHGEF40, MAGOHB, NAPRT, NPRL3, MCAT, PKM, ARFGAP2, DPM2, MAP4, SLC75A1, LDB2, MLLT6, HNRNPC, DNAJC9, ERMARD, TCF3, GOLGA4, GLYR1, SBNO2, PCMT1, SLC16A5, CAST, MPPE1, DYRK1B, PTPRS, AXL, ELN, PHF1, PRPF40A, MYADM, TBC1D23, CCDC28B, PSG9, SEC31A, IL15RA, MYO1B, DSN1, RABEPK, IL17RE, INF2, DLGAP4, PLCB3, S100A13, STK36, LRRC37A, SNX14, NGLY1, ORC2, COL6A2, FANCG, OXR1, PTCD3, CDK5RAP3, DIABLO, RAB34, HGS, JTB, GSDME, SUN1, SCRN2, ADGRA2, ZNF639, USP39, CPSF4, DOCK5, TEX264, CCDC14, SERPINE1, GCOM1, SMYD5, GTF2H4, AP1G2, ADH5, LRCH4, NOLC1, CAPN2, TMEM214, NADSYN1, MCRS1, PAM, ZNG1F, MCRIP1, KRR1, SLC6A9, TSPAN4, CC2D1B, FASTK, RPS21, CLTA, C6orf89, SCARB1, SGMS1, NOP53, IFRD2, ADAMTS12, SRSF5, NQO2, NPR2, RGS11, SENP5, ZDHHC7, COL6A3, DDB2, TUBG2, SMPD4, PCBP4, RAD17, LSP1, GIN1, CHKB, TPM2, PIDD1, MRPL11, PXN, DNALI1, HNRNPAB, SPEG, SELENOW, SIPA1L1, PLAGL1, ZFPL1, TCFL5, SAT2, ITM2B, CRELD1, HECTD3, ACADM, PPM1F, RABGEF1, OCIAD1, SLC22A17, POMT2, EZH1, ANAPC5, ECM1, P3H4, NBPF9, RBSN, SREBF1, TPD52L2, APBA3, ATF6B, METTL6, CYFIP1, NCALD, MAN2B1, KIAA1217, GIPC1, LY6G5C, ZNF326, FBXW8, RPP21, WDR11, IQCK, MCEE, COL5A1, PCDH18, CABIN1, FUBP1, NUPR1, ZMYND8, DHPS, EIF4G2, TRRAP, IFT43, VARS1, GREM2, PLRG1, HLA-C, ZNF512B, GTF2IRD1, MPDZ, SH3D19, OSR1, MINK1, MINDY1, NAA60, SOBP, SLC16A4, SMYD2, MAP4K4, NDUFS4, MAP3K12, FCGRT, VPS52, HECTD1, HMGN3, RIPOR2, DNM2, SAR1B, FAM13B, BCLAF1, COPZ2, TJP1, LTBP3, ATP13A1, SLC37A3, ERG28, LTBP2, CARS2, CRLF1, NFIX, MPZL1, SRSF3, STYXL1, COMMD4, FAM219B, MGST1, SPHK2, CD164, SNX19, METAP2, SEC22B, IL17RA, NPHP1, SP140L, PLEKHA4, PAPOLA, PRPF40B, INO80E, HEATR5B, ERI3, ECHDC2, ABI1, FBXO38, NSUN3, PVR, PPP1R12C, PCNX4, COL13A1, TMEM50B, USP19, PLIN3, PPIB, RBMS2, AKT1, SARAF, EIF2B5, CTPS1, IFI44, BCL2L13, NIT2, ARGLU1, RING1, PLCB4, SMARCC2, PLEKHM2, TCF4, ZFAND2B, VIM, AUP1, EVA1C, CTSL, ETHE1, RECK, SEPTIN11, IRF3, FMN2, HNRNPH1, NUP85, SYNC, DUSP12, CFL2, NCOR2, RAPGEF2, COPA, DHX16, CERCAM, INPPL1, FAM76A, MRPL18, LUC7L, MED4, EVI5, TRA2B, ATG16L1, EVI5L, DMPK, DCAF6, UNC5B, CANT1, AEBP1, BAZ2B, ATOSA, FGFR1OP2, CSNK1A1, MTMR11, SAXO6, CNPY3, PI16, TBCE, SYNE1, MTG1, FN1, ZNF687, FBXO42, RCBTB1, RPL7L1, POLR2H, IFT20, LRMDA, PTPN23, TVP23C-CDRT4, CSGALNACT2, TSC2, CKLF, NEO1, QTRT1, WDR73, ARHGEF10, SPAG7, DYNC1H1, IL11RA, IDH3B, REXO5, ITSN2, HDAC7, PSME2, PRKRIP1, CSRNP2, USP20, DRAM2, NBPF26, PTPA, LTBR, DRC10, MYO1C, MRPL33, TAF1A, C1D, FAHD2A, ATP5MF, ILK, TCTN1, UBR5, TSTD2, IQCB1, CIAO1, CTNNAL1, BRPF3, AP3M2, ARHGAP12, PKIG, SHOX2, TVP23C, CSNK2A1, GRM4, EIF4B, ARF4, HHAT, ARB2A, RIC1, DDX39B, ZNF414, SLMAP, BOC, TIAL1, WDR20, KANK2, FAT1, CDC123, PRR16, DMTF1, ASMTL, DONSON, JAKMIP3, LRIG3, TBC1D19, WDR55, RTN3, FAAP20, YIPF2, GNAS, GTF2F2, GLB1, CASK, QRICH1, CENPV, BOP1, PNPLA6, ANKRD11, ZNHIT1, MRNIP, ULK3, SCAMP3, ARL6IP4, TMEM179B, PLXNA3, CREBZF, CLK3, MFAP5, METTL26, ASPH, CCNB1IP1, HDAC11, MTSS2, KTN1, HEXB, LLGL1, SRPRA, TNC, HSPBP1, ANKRD17, CAMTA1, SPATA20, CCDC92, ANAPC11, TOR1AIP1, CAMK2G, PILRB, KLHDC3, TTC8, APH1A, BCS1L, SMAD7, PWWP3A, ATAT1, EIF3G, UBE2F, DCN, SYNGAP1, USP5, ERBIN, MBNL2, PICALM, TSC1, NAV1, SSX2IP, EPB41L3, NAGK, PSMD4, SERF2, FOXRED1, MATR3, ACY1, GLMN, BEND6, TMEM87B, BRD2, LRRC37A3, RNF170, HCFC1R1, FAM114A2, MICAL1, DNASE1L1, ENPP2, KRTCAP2, EMC1, FAXDC2, STING1, TM2D3, DST, ARHGEF12, PCBP3, LZTFL1, CEP95, FLOT1, GDI1, E4F1, GNB1, TUBA4A, FBXL19, ISYNA1, CEP44, SEMA4G, SNX17, BECN1, SMARCA2, PAXX, PSMA4, ARHGEF18, DPM1, HSDL2, USP48, KIAA0753, GUSB, ADCY4, SMPDL3A, ITGBL1, ESYT1, R3HDM4, FBXW5, FIP1L1, POMT1, FAM131A, CALD1, ANKRD52, SAMD4B, MMP19, CFAP410, PLPP5, AMZ2, PLXNB3, PKP4, CCDC82, ACAD9, PRKDC, KAT5, PLAU, UNC50, STARD4, MIB2, CCDC107, SPAG9, XG, CLK4, GK, SLC50A1, RHOT2, RBM3, B4GALT4, EP400, ATXN2L, MDGA1, COQ4, ILKAP, CCNE2, PTK2, FAM216A, SNRPA1, N4BP2L2, FAN1, SPG7, NANOS3, HNRNPDL, COX7A1, WDR45, PGAP6, PDCD10, DVL1, MAPK12, HSD17B14, TMBIM1, MUTYH, DXO, FXR1, HNRNPA2B1, NELFE, SKIC8, RPL23, TAF1C, PPRC1, TMEM67, PHKG2, HIP1R, ARHGEF7, GALT, SPATA18, TSPAN17, NFATC2IP, BAHCC1, ATAD3B, AFMID, FKBP10, RHOQ, AACS, TCEA2, STARD3, STAT2, KLHDC2, UBAP2L, DECR1, POLG, MFSD12, RPL15, HDDC2, MAP4K2, TRIM69, EML1, NFATC2, CSDE1, PCIF1, NBR1, NDUFS1, GBP3, CERT1, IRF9, PLXNB1, BAP1, UPF1, FLYWCH1, PLA2R1, NEXN, DAB2, BIVM, MIA3, DDX52, MRPS22, RXRB, PLPP4, TRNT1, REX1BD, SCPEP1, AGAP3, ZDHHC4, PMM1, CHFR, ZNF394, SLC12A9, HEXIM2, AGRN, TTLL3, PSME3IP1, DENND10, SNW1, USP53, MICALL2, ECH1, ENO2, MED24, KALRN, PIBF1, CHKA, SZT2, HAUS5, ZNF226, CIRBP, MKNK1, CSNK2A2, PPIP5K2, U2AF1L4, CLIP3, KCTD10, MAN2C1, PCNA, ARIH2, CCDC18, TXNIP, ALG8, ZNF780B, POM121, ABCA7, ZMYM5, COPS6, HMG20B, SF3A2, POLD4, WDR83OS, KATNIP, VASP, SLIT2, SEL1L, RASSF8, LARS1, DCAF8, RPS27A, CLN6, GAPDH, PRRG2, HSPA9, YIPF1, FZD6, CCNG1, ADCK5, PMS1, LTAP1, ABCF3, CPSF6, GPD2, MRPS18C, XPOT, RPRD1A, TPGS2, SLC39A9, STT3B, INTS3, CTBP2, PPARD, ARHGAP23, RBMS1, TRA2A, BBC3, PAIP1, DYNLL1, RRBP1, IL17RC, TMEM119, IDS, IGF2BP3, PPIE, EXOC7, PRR14, GLYCTK, EMP3, POSTN, TRAK1, CCSER2, TRIQK, ITGB3BP, NBPF8, ARHGAP5, CCN5, DCTN1, ALMS1, CTTN, SLC35B3, DENND1A, DDAH1, ABR, OS9, ARHGAP24, ATP5F1D, CENPC, PKN1, EIF2B4, MYOF, GRINA, CCZ1B, COL8A1, HIKESHI, HTRA2, HYPK, PRKAR1A, VEGFA, NECAP1, MAN2A2, ANAPC15, PDGFRB, NDUFS3, CUEDC2, GLIS1, PCGF1, OSBPL1A, UPF3A, PLXND1, ANAPC4, ATG2A, NUDT4, VHL, DDX5, ZNF195, GRN, NIPA2, FBLN1, CCNL2, MACF1, SENP1, RSBN1L, TMEM200A, KIF22, SWI5, SGIP1, PNISR, CCNL1, EEA1, CCDC97, HNRNPM, RPS24, MED17, CYB5R2, PLD3, NFKB2, WDR13, ANK2, PFDN5, FNDC4, FXYD5, U2SURP, TCEA3, NCOA2, NASP, G6PC3, CHD1L, CBY1, TPM1, GNPTG, CLASRP, TUBG1, PRR3, PML, RCAN2, PTDSS2, FAS, UGGT2, MAMDC4, ADAMTS10, ZNF598, RUSF1, GID8, MED14, TBC1D16, ANO6, RIOK3, CXorf38, HUWE1, NAP1L1, AQR, GAK, EVC2, ACAP3, LAMB2, NEK9, C10orf143, MRC2, MYL6B, CHTOP, SMC4, DDX23, ACOT2, CCAR2, SMTN, BMS1, LSM1, LMNA, NARS1, RARG, EIF3M, ASL, CNTROB, TBC1D5, NOMO1, U2AF2, RFX8, LEPR, MYSM1, KRABD5, COG4, BACC1, ACTR6, LMAN1, EPHB6, COL1A2, CCNDBP1, WDR83, METTL17, NFASC, SKIC2, PHF7, PHTF1, TCIRG1, EEF1D, ANKZF1, GTF3A, ZNF696, NSFL1C, BLOC1S6, GPSM2, NLRX1, DHX9, RNF25, FLT3LG, POLR2G, ENSA, GTF2H2, CNIH4, ARMCX1, ZNF532, BMAL2, ZBTB17, DNAJC7, ANKRD27, MEGF6, LTBP4, HMCN1, ZCCHC9, FBRSL1, CMTR1, MPDU1, TMX2, HSF4, ADGRB2, THOC1, CLSTN1, RBM39, PRRC2B, ETAA1, COL6A1, UROS, ENAH, ZNF608, BIN1, USP3, BCL2L2-PABPN1, SHISA5, IRAG1, CARS1, BAX, CIT, TMEM150A, PPIA, NHERF2, ABHD17A, PPP1R35, ASS1, DDX60L, PCSK4, ORMDL1, MAD2L1BP, RPL30, CAPN7, PDE4DIP, TEAD2, ADAM33, RPLP0, COL21A1, PTK7, ACD, BICRA, GANC, ZNF664, ADAMTSL4, EFCAB14, DTWD1, PDXK, ATG13, SNED1, SLC35B1, RBM5, USP34, P2RX4, SBF1, EPC1, CEP250, TMEM98, UBE2D3, RAF1, ST7L, ATP5MK, PHACTR2, APP, SUCO, CD46, AP1S1, SIPA1, MAPKBP1, MYBBP1A, DCUN1D2, BABAM2, SHISA4, SVIL, PEX1, RARS2, RNASEK, SDF4, ATXN2, PRPF8, MROH1, PLPBP, STAT6, AAAS, RSRC2, ARMC10, CRAT, SEPTIN3, MRPL55, RPS9, CDK20, DPH3, LTBP1, ASH2L, MLH1, SLC25A11, ZNF707, PREPL, HEATR3, RBM23, SIRPA, SELENOH, SULF1, BTBD19, CD44, FAM193A, HLA-A, CRYZ, HEXA, MZT2A, NNT, LPIN1, GSN, CAMK2D, OGA, HSPB1, ANKRD10, CAMKK2, DPH7, ZC3H11A, TAF6, MAF1, SBF2, ABHD11, CEP112, IFI16, SCNN1D, PYCR1, ITGA7, SLC25A3, VDR, NEDD8, HMGXB3, CRELD2, TPR, LSS, TMEM91, MAFG, ZCWPW1, NBPF12, PPP2R1B, ALDH3B1, EPS8L2, GOLGA2, RABEP1, COPB2, MTHFD2, RAB11FIP5, AKT3, FIBP, RFNG, PALM2AKAP2, GUK1, MBNL1, UBE2Q2, GGA1, GSTZ1, CENPX, KLC1, TOM1, PTP4A2, RPRD2, TKFC, SLC25A16, FAM114A1, IDUA, DBN1, POLDIP3, DOP1B, ITPR3, HNRNPK, MTX1, HPS1, MTX2, CENPT, DMAC2, ZNG1B, TFPI, PLEKHA6, GPALPP1, WASHC2C, USP8, INPP1, COPS7A, DZIP1, FLII, MPV17, EFHC1, POLM, HNRNPD, NIN, ACIN1, ZNF513, SEPTIN2, PTRH1, R3HDM1, SHARPIN, ITGAV, EPB41L2, ODF2, WNK1, ACACA, ABCD4, GPCPD1, FNBP4, TRAPPC1, IVNS1ABP, CDK5RAP2, TMEM11, ELF2, MCRIP2, PPDPF, SPAG8, RPL28, EML3, BMP1, PTMS, SEC16A, HDAC5, MLKL, RAB1A, RDH11, ZNG1A, METTL8, SURF1, DYRK3, CNOT2, ITGB1BP1, ACTL6A, UBE2V1, MARCHF7, MMP27, AVPI1, ARHGAP29, METTL3, PTPRA, NAA35, SCYL1, TMEM120A, RNF40, B3GALNT1, SLIT3, RNF213, CREBBP, PCNP, DESI2, FST, LARP1, NAAA, PACSIN3, MYNN, PLPP1, SLC26A6, ABI3BP, ZBTB9, PLSCR1, MTRR, BAG6, PLXNB2, PDXDC1, NOSIP, TRMT2A, COP1, ACTN1, FKBP2, SUSD1, PEA15, CTSA, RHBDF1, NUP160, NUCB2, CCDC9B, PSMB1, TIA1, KNTC1, SIRT2, RBM6, NCK1, EIF4A2, GORASP2, PRKG2, GCSH, PIKFYVE, ARHGAP21, DCAF15, RBX1, ATE1, MED15, RPS28, CYB5R5, FDPS, MIA2, RAD1, ZCCHC18, CLASP1, MACROH2A1, NUMA1, FASN, MFAP4, SMARCA1, HMOX2, MKNK2, CHD4, RWDD2B, COPB1, PNKP, COL12A1, THBS3, COG2, CACNA1G, MDK, OSBPL2, MGAT5, EIF5B, HRAS, CHCHD2, DEMA1, TSEN2, MINPP1, SLC30A6, FAM168B, PDLIM7, CACNA1A, ARHGEF25, RWDD3, EPS15, SUGT1, TSPAN31, RANGRF, PDCD6, NOTCH3, ZNF3, FAP, CACNA1C, DGKA, VPS13D, LIMCH1, MITD1, SUMF2, SRSF2, RAD23B, ZRANB2, TCF7L2, CHD3, BTN2A1, SLC49A3, XAB2, LRP1, CYBC1, HDHD5, UBFD1, FUCA2, ANXA11, H3-3B, ASB3, MINDY3, NDOR1, FAM193B, PPP2R5C, SPOP, MFGE8, GBA2, GLA, POLR2J3, DPP7, BROX, MMS19, SARS2, MYO19, ARFIP2, UBE3A, CHORDC1, EIF6, MAP3K7, TERF1, IDH3A, HDLBP, DENND2B, TMEM248, ZNF384, NPIPA5, RAB4A, ORAI3, ZNF207, DDX18, TTC31, CEP70, FHL2, RNF8, SENP3, ZNF160, CDC14B, IMMT, SLC35F5, SLC4A2, PARN, NCKIPSD, NPIPA1, TIPIN, DDHD1, PRP4K, TRIM22, ADAM15, MYL6, HACL2, RASA4, EEF1B2, SERHL2, PLK3, TBCEL, RNF185, TTC7B, GALNT10, NUMB, DDX42, ANXA6, RHBDD2, PPP3CB, DNM1L, MFF, EWSR1, ZEB1, SMARCD3, LRRC75B, CBX3, CUL7, ARHGEF1, FYN, MYO18A, PSAT1, LENG8, SPNS1, NOL8, HAUS1, HLA-DMA, VDAC2, ASPSCR1, RPL17-C18orf32, MTHFD1, PMPCB, CACNB3, MAP3K7CL, CCNYL1, PHF19, ABCA5, ATG4D, TMEM117, PBX3, PNPLA3, BHMT2, MME, HSPG2, ATP13A3, KMT2B, HNRNPF, CORO1B, SMUG1, PIGT, DDIT3, MAT2A, PHLDB1, STK11, CHAF1A, SPDL1, PCSK7, ALG9, MFAP2, BNIP2, ANKRD12, GNL3, EHBP1L1, RHBDD3, CDK11A, GSS, PYROXD1, SREK1, ELOVL1, DAP3, THAP12, SESN2, PAN2, ARHGEF11, CRIM1, EVA1A, PPP1R14B, ASNS, HSF1, NFE2L1, RPS15, TMEM126B, ARRDC2, HDGF, MELTF, PRKCSH, TDG, MTMR2, ST6GALNAC4, NOP56, ARL16, SNRPB, TSLIG1, HDAC10, TCP1, SLC25A39, CALHM2, OMA1, CDK16, WDFY3, NPRL2, THRB, NOL6, OPA1, ACP1, SRSF7, CTU2, DNAI3, TCF25, LYPLA2, SEPTIN10, SUGP2, ARSA, LCAT, NADK2, TRPT1, RABGGTB, MYL9, KRIT1, PODN, ELP2, RBPJ, XRCC1, CRISPLD2, HGSNAT, ZNG1E, SPIDR, DCTD, PPP2R3C, CDHR3, STUB1, SNRPC, WASHC1, MASP1, DAGLB, UCKL1, ANAPC16, SGSM3, ACADVL, STX8, COXFA4L2, GMPPA, TRIO, NABP1, CC2D1A, PET100, TUBGCP6, HMGN1, CAMK1, SIRT6, TIMM8B, TMEM116, PFDN2, DNM1, C1RL, GOLGA8A, GOSR2, NCOA7, PPFIBP1, CTNND1, CFH, ID2, SP100, LPIN3, PTPN13, HAUS4, METTL5, PFKM, DGUOK, GPS2, IL1R1, SUPT20H, NUP214, PBLD, WARS2, LARP7, ADD1, INTS8, PRRX1, NT5C
